Gene lists read by software from the paper's tables and supplementary files (Rummagene). Names were converted to human gene symbols, whatever the organism studied; row order is not kept.

Genes (6): PCYT1A FBN2 ITGA2B TSHZ1 CGA TEAD1
Column: pone.0046359.pdf-0-Unnamed_10

Paper: PMC3464243
